Paper: PMC8146653
Gene lists read by software from the paper's tables and supplementary files (Rummagene). Names were converted to human gene symbols, whatever the organism studied; row order is not kept.

Column: 12876_2021_Article_1823.nxml--Unnamed_0
Caption: biopsies from the same session, the resected stomach, and a resected lymph node (Table **1**)  Immunohistochemical properties of malignant lesionsFine-needleBiopsyCK7CK20CDX2E-cadherinGCDFP15GATA3MammaglobinMUC1MUC2MUC5ACMUC6ERPgRHER2
Genes (9): MUC2, MUC6, MUC5AC, ERBB2, MUC1, CDX2, KRT7, PIP, GATA3
